Paper: PMC13577265
Gene lists read by software from the paper's tables and supplementary files (Rummagene). Names were converted to human gene symbols, whatever the organism studied; row order is not kept.

Column: v1.xml-Table_2-Description
Genes (28): ITGAM, KRT20, IFNG, CSF1R, STAT6, CD4, STIM1, STAT5B, CTLA4, HAVCR2, NRP1, STAT4, VSIG4, CD79A, CCR4, CD274, KIR2DL1, TBX21, CXCR4, TGFB1, CD1C, CD59, IL10, KIR2DS4, CD68, GZMB, CCR8, LAG3
